Paper: PMC12836348
Source: Rummagene, which extracts columns of genes from supplementary tables. Genes are given as human symbols even where the study used another organism, and not in the table's order.

Column: np5c01177.nxml-3-Channel_2
Genes (8): SCN8A, SCN4A, SCN1A, SCN3A, SCN9A, SCN10A, SCN2A, SCN5A
